Paper: PMC12774775 (part 1 of 6)
Gene lists read by software from the paper's tables and supplementary files (Rummagene). Names were converted to human gene symbols, whatever the organism studied; row order is not kept.

Column: mmc2.xlsx-PAR_RARG_merge_q5_Narrow_subKO-Gene_Symbol
Genes (2381): AAAS, AAK1, ABCA13, ABCA4, ABCB10, ABCB8, ABCB9, ABCC10, ABCC3, ABCC4, ABCD3, ABCD4, ABCF1, ABHD12, ABHD2, ABHD4, ABL1, ABLIM1, ABLIM2, ABO, ABR, ABRA, ABTB2, ACAA1, ACADVL, ACBD5, ACIN1, ACKR3, ACMSD, ACOT7, ACTB, ACTBL2, ACTG1, ACTL6A, ACTL7B, ACTN1, ACTN4, ADAM17, ADAM8, ADAM9, ADAMTS20, ADAMTSL1, ADAMTSL4, ADAP1, ADCY7, ADCY9, ADGRD1, ADGRG1, ADGRG5, ADGRG6, ADGRG7, ADPRM, ADRB1, ADRB2, ADRM1, ADSS1, ADTRP, AEBP2, AFAP1L2, AFG1L, AFG2A, AFG3L2, AGA, AGBL5, AGFG2, AGO2, AGPAT2, AGPS, AGRN, AGTPBP1, AHCTF1, AHCY, AHCYL1, AHDC1, AHNAK, AHNAK2, AHRR, AHSA1, AIFM2, AIG1, AJUBA, AKAP10, AKAP12, AKAP13, AKAP6, AKNA, ALCAM, ALDH16A1, ALDH1A2, ALDH1A3, ALDH3A1, ALDH3B1, ALDH6A1, ALDOA, ALG10B, ALG14, ALKBH5, ALOX5AP, ALOXE3, AMIGO2, ANAPC15, ANG, ANGEL2, ANKH, ANKMY1, ANKRD1, ANKRD11, ANKRD13C, ANKRD33B, ANKRD65, ANKRD9, ANO1, ANO6, ANXA1, ANXA11, ANXA13, ANXA2, ANXA3, ANXA7, ANXA8, AOPEP, AP1S2, AP3S1, AP4S1, AP5S1, APEX1, APIP, APMAP, AQP1, AQP3, ARAP1, ARAP3, ARF4, ARFRP1, ARHGAP1, ARHGAP23, ARHGAP29, ARHGAP32, ARHGEF16, ARHGEF17, ARHGEF18, ARHGEF19, ARHGEF28, ARHGEF37, ARHGEF7, ARID1A, ARID3B, ARIH2, ARK2N, ARL14, ARL14EPL, ARL4A, ARL6IP6, ARMC10, ARMC5, ARMH3, ARPC1B, ARPC5L, ARRB2, ARRDC1, ARSI, ARTN, ASAP2, ASB2, ASB9, ASCC2, ASCL2, ASNS, ASNSD1, ASPRV1, ATF1, ATF3, ATF4, ATF7-NPFF, ATG14, ATG2A, ATG4C, ATG5, ATL2, ATP11A, ATP1B1, ATP1B3, ATP2A2, ATP2B1, ATP2B4, ATP5PD, ATP9A, ATPSCKMT, ATXN1, ATXN7L1, ATXN7L3, AUTS2, AVPI1, AXIN1, AXL, AZIN2, B4GALT5, B9D1, BACH2, BAG3, BAHCC1, BAIAP2, BAIAP2L1, BAMBI, BANF1, BANK1, BASP1, BAZ1B, BBIP1, BBS10, BCAM, BCAR3, BCAS4, BCHE, BCKDHB, BCL2L1, BCL2L11, BCL2L2, BCL3, BCL7A, BCL9L, BEGAIN, BEST2, BHLHE40, BICD2, BIRC3, BIRC7, BLCAP, BLTP1, BLVRA, BMAL1, BMERB1, BMF, BMP1, BMPER, BMPR1B, BNIP2, BNIP3L, BNIP5, BPHL, BRAT1, BRD2, BRD3, BRF1, BRI3, BRINP1, BRMS1L, BRSK2, BTBD16, BTG2, BUD13, BUD31, C10orf143, C11orf68, C11orf86, C12orf71, C19orf33, C1orf116, C1orf226, C1orf74, C2CD4A, C2orf42, C2orf80, C4orf36, C4orf46, C5orf63, C6orf132, CA14, CABLES1, CACFD1, CACUL1, CACYBP, CALM2, CALML5, CAMK2A, CAMK2G, CAMKK1, CAND1, CAP1, CAPN1, CAPN2, CAPNS1, CARD16, CARD19, CARHSP1, CARM1, CASC3, CASP9, CASQ2, CAST, CASTOR1, CASZ1, CAV1, CAVIN2, CAVIN4, CBFA2T2, CBFA2T3, CBLB, CBLC, CBX4, CCAR1, CCDC12, CCDC18, CCDC47, CCDC54, CCDC6, CCDC71L, CCDC77, CCDC82, CCDC85B, CCDC85C, CCDC88B, CCDC97, CCL11, CCNA1, CCND1, CCNG1, CCNL1, CCNT1, CCR7, CCR9, CD44, CD46, CD5, CD55, CD58, CD82, CD9, CD93, CDC123, CDC14A, CDC14B, CDC20, CDC25B, CDC42BPB, CDC42BPG, CDC42EP1, CDC42SE2, CDC7, CDCA4, CDCP1, CDH1, CDH13, CDH18, CDH23, CDH8, CDIN1, CDK14, CDK2AP2, CDK6, CDKN1A, CDKN2AIP, CDKN2D, CDYL, CEACAM16, CEL, CELA3B, CELF4, CELSR1, CELSR2, CEMIP2, CENPH, CENPN, CEP152, CEP170B, CEP63, CEP68, CERS5, CFAP126, CFAP144, CFAP54, CFAP61, CFAP69, CFL1, CFLAR, CGRRF1, CHAC1, CHCHD5, CHD8, CHD9, CHGB, CHMP1B, CHMP7, CHST11, CHTOP, CIAO2A, CIB1, CIPC, CITED2, CKB, CKS2, CLCC1, CLCN3, CLCN6, CLEC3B, CLIC5, CLIP1, CLN3, CLOCK, CLPB, CLPTM1L, CLSTN1, CLXN, CNBD2, CNDP2, CNIH3, CNN2, CNN3, CNOT12, CNOT4, CNOT9, CNPPD1, CNPY2, CNR1, COA1, COA8, COG5, COL12A1, COL27A1, COL4A2, COL4A6, COL5A1, COL7A1, COLGALT1, COMTD1, COQ4, COQ7, COQ8B, CORO1C, CORO2A, COX14, COX15, COX20, COX6A1, COX6B2, COX7A2, COX8A, CPPED1, CPT1A, CRADD, CRAMP1, CREB5, CREBRF, CREG2, CRELD2, CRIP2, CRISPLD1, CROCC, CRTC3, CRY1, CRYBG3, CRYZL2P-SEC16B, CSF1, CSNK1D, CST3, CST7, CTAGE1, CTDSP1, CTDSP2, CTDSPL2, CTNNA1, CTNNA2, CTNNBIP1, CTNND1, CTPS1, CTSO, CTTN, CUEDC1, CUL4A, CUX1, CXADR, CYB5B, CYCS, CYGB, CYP24A1, CYP26B1, CYP51A1, CYRIB, CYSRT1, CYTH3, DAAM1, DAB2IP, DAD1, DAGLA, DAPK2, DCAF11, DCAF4, DCC, DCLK1, DCTN4, DDIT3, DDIT4, DDR1, DDX42, DDX47, DDX5, DEDD, DEDD2, DENND10, DENND2C, DENND3, DGKB, DGKH, DGUOK, DHPS, DHRS3, DIP2B, DIPK1A, DIPK2A, DISP3, DKKL1, DLD, DLG1, DLG5, DLK1, DLX1, DMAC2, DMAC2L, DNAH17, DNAI7, DNAJB12, DNAJB2, DNAJC15, DNAJC17, DNAJC2, DNAJC27, DNAJC6, DNAJC9, DNASE1L3, DNASE2, DNMT1, DOCK5, DOK7, DPF3, DPM2, DPP3, DPP9, DPY19L1, DRD3, DSG2, DSP, DST, DSTN, DUOX2, DUSP11, DUSP5, DUSP6, DUT, DYNC1H1, DYNC2I2, DYNLRB1, DYNLT1, DYNLT4, DZIP3, E2F6, E2F7, ECSIT, ECT2, ECT2L, EDAR, EDN1, EDN2, EEA1, EEF1A1, EEF2K, EEF2KMT, EFEMP2, EFHC1, EFHD2, EFL1, EFNA1, EFNA4-EFNA3, EFNA5, EFNB2, EFR3A, EFS, EGFL6, EGFR, EGR1, EGR2, EGR3, EHD1, EHD2, EHF, EIF1, EIF2AK2, EIF3L, EIF4A2, EIF4EBP1, EIF5A, ELAPOR1, ELAPOR2, ELF1, ELF2, ELF3, ELFN1, ELL, ELOVL1, ELP5, EMC9, EMD, EML3, ENKUR, ENO3, ENSA, ENTPD6, ENY2, EP300, EPAS1, EPB41L1, EPHA2, EPHB2, EPHB3, EPHB4, EPOR, EPPK1, EPS15, EPS8, EPS8L3, EPSTI1, ERCC1, ERCC4, ERCC6L2, ERGIC1, ERGIC3, ERH, ERICH6B, ERMAP, ERMP1, ERN1, ESCO1, ESD, ESR2, ESRRA, ESRRB, ESYT2, ETAA1, ETFA, ETV1, ETV6, EVI5, EWSR1, EXD3, EXOC1, EXOC1L, EXOC3L4, EXOC6B, EXPH5, EXT1, EXTL2, EYA2, F11R, F2RL1, F3, FAABTP, FAAP20, FADD, FAM168A, FAM174B, FAM193A, FAM216B, FAM227A, FAM43A, FAM53C, FAM78B, FAM9C, FANCC, FANCL, FARS2, FASN, FASTKD2, FASTKD4, FAT2, FAT4, FBLIM1, FBLN1, FBP1, FBRS, FBRSL1, FBXL12, FBXL13, FBXL15, FBXO16, FBXO24, FBXO31, FBXO34, FBXO36, FBXO45, FBXO5, FBXW10B, FBXW11, FBXW2, FCHSD2, FCN2, FGD2, FGD3, FGF19, FGF3, FGFR2, FHAD1, FHOD3, FIBCD1, FIBIN, FIBP, FIS1, FIZ1, FKBP5, FLNA, FLNB, FLOT2, FLRT3, FLYWCH2, FMC1-LUC7L2, FMN1, FMNL2, FNBP4, FNDC3A, FNDC3B, FNIP2, FNTA, FNTB, FOLR1, FOS, FOSB, FOSL1, FOSL2, FOXA1, FOXJ2, FOXJ3, FOXK1, FOXN3, FOXO3, FOXP4, FPGS, FRMD6, FRMD8, FSCN1, FSTL3, FSTL4, FTH1, FTL, FTSJ1, FURIN, FUS, FXR1, FXYD5, FYB1, FZD1, G2E3, GABARAPL1, GABARAPL2, GABPB1, GABRR2, GADD45B, GALNT1, GALNT12, GALNT2, GANC, GAREM1, GARS1, GAS2, GATA6, GBE1, GCAT, GCDH, GCFC2, GCLM, GCN1, GCNT3, GDA, GDF15, GEMIN8, GET3, GFI1, GFM1, GFPT2, GGA1, GGA2, GHR, GIPC1, GJB3, GJB4, GJB5, GJB7, GLI1, GLI3, GLIS2, GLMN, GLUD1, GLYCTK, GM2A, GMDS, GMFB, GNA12, GNAI3, GNAL, GNB2, GNE, GNG4, GNGT1, GNL1, GNPDA1, GOLGA1, GOLGA2, GOLM1, GORASP2, GPBP1, GPC1, GPCPD1, GPM6A, GPR137, GPR137C, GPR157, GPR37L1, GPR39, GPR75-ASB3, GPRC5A, GPRC5C, GPX4, GRAMD4, GRB2, GRB7, GREB1L, GRIA2, GRID1, GRK6, GSDME, GSE1, GSG1, GSN, GSR, GSTM3, GSTP1, GSTZ1, GTF2A2, GTF2F2, GTF2I, GTF2IRD1, GTF2IRD2B, GTF3C5, H1-0, H2BC13, H4C2, H4C8, HACL2, HAPSTR1, HARBI1, HCAR2, HCFC1R1, HDGF, HDLBP, HEBP2, HECTD1, HECW2, HERC4, HERPUD1, HES1, HES2, HEXIM1, HGH1, HIBADH, HIVEP1, HK2, HM13, HMG20A, HMGA1, HMGN2, HMGXB3, HMX1, HNRNPF, HOMEZ, HOOK2, HOXA3, HOXA4, HOXB3, HOXB7, HRK, HS1BP3, HS3ST3B1, HS6ST1, HSBP1L1, HSD3B1, HSDL2, HSF2, HSPA4, HSPA4L, HSPB1, HSPBAP1, HSPD1, HTR1E, HTR3A, HTRA2, IARS2, IBA57, ICE1, ID1, ID3, IER2, IER3, IFFO2, IFT38, IFT57, IFT80, IFT81, IGF1R, IGF2BP3, IGFBP6, IGFL2, IGSF9, IKBKB, IL18, IL1RAP, IL24, IL33, IL37, IL38, IL6R, IMMT, IMP3, IMPA2, INAVA, INCA1, INF2, ING1, ING2, INO80, INO80C, INPP1, INPP5A, INPP5F, INPPL1, INTS13, INVS, IPO7, IPPK, IQGAP1, IQGAP2, IQUB, IRAK1BP1, IRF1, IRF2BP2, ISG15, ISG20L2, ISLR2, ITCH, ITGA3, ITGA4, ITGA6, ITGAL, ITGB1, ITGB4, ITGB5, ITGB6, ITM2B, ITPK1, ITPRID2, ITPRIP, ITPRIPL2, IVL, IZUMO4, JADE2, JAG1, JARID2, JOSD1, JPT2, JUN, JUNB, JUP, KANK2, KANSL3, KAT5, KATNAL1, KATNBL1, KAZALD1, KAZN, KBTBD7, KCNA5, KCNB1, KCNC1, KCNC4, KCNIP3, KCNK1, KCNK17, KCNK18, KCNQ5, KCNS3, KCNU1, KCTD1, KCTD11, KCTD15, KCTD16, KCTD20, KCTD7, KDM1A, KDM3A, KDM6B, KHDC4, KIAA0040, KIAA0930, KIAA1217, KIAA1671, KIDINS220, KIF13B, KLF10, KLF13, KLF5, KLF9, KLHL12, KLHL21, KLHL24, KLHL26, KLHL29, KLK10, KLLN, KLRG1, KMT2D, KMT5A, KPNA1, KPNA3, KPNA7, KPTN, KREMEN2, KRT15, KRT17, KRT18, KRT5, KRT7, KRT74, KRT78, KRT8, KRT80, KRT86, KSR1, KXD1, KYNU, L3HYPDH, LAMA3, LAMA4, LAMA5, LAMB3, LAMB4, LAMTOR1, LAPTM5, LARP1, LARP7, LASP1, LATS1, LCN2, LCOR, LDLR, LDLRAD1, LDLRAP1, LEKR1, LETM2, LETMD1, LFNG, LGALS1, LGALS3, LGALS8, LHFPL2, LHFPL3, LHX6, LIMA1, LIMK1, LIPC, LITAF, LITAFD, LLGL2, LMBR1, LMBR1L, LMNA, LMNTD1, LMO4, LMTK2, LMTK3, LMX1B, LOC102724877, LOC107986837, LOC114841035, LOC124900275, LOC124900868, LOC124903767, LOC124904903, LOC124905135, LOC124908047, LOC128092253, LOC128125822, LOC400499, LOXL4, LPCAT3, LPCAT4, LPIN3, LRIG3, LRP1, LRP10, LRP5, LRRC51, LRRC59, LRRC8A, LRRC8C, LRRC8D, LSM1, LSR, LTBP1, LTBP3, LTBP4, LUZP1, LY6D, LY6E, LYPD3, LYSMD2, LZTS2, MACF1, MACROD1, MAFK, MAGEF1, MAGIX, MALL, MAN1A2, MAN2C1, MAP1LC3B2, MAP2K1, MAP2K3, MAP3K14, MAP3K2, MAP3K21, MAP3K4, MAP3K6, MAP3K7, MAP3K8, MAP3K9, MAPK8, MAPK8IP3, MAPKBP1, MARCHF5, MARF1, MARK1, MARK2, MATCAP1, MAZ, MB, MB21D2, MBD2, MBD3L1, MBIP, MBP, MCAT, MCC, MCL1, MCM7, MCTP2, MEAF6, MEAK7, MECOM, MED11, MED13, MED15, MED27, MED9, MEGF6, MEIS2, MELTF, MESP2, MET, METTL13, METTL16, METTL21A, METTL25, METTL27, METTL3, MFN1, MFSD1, MFSD11, MGAT2, MGLL, MGRN1, MGST1, MIB1, MICA, MICAL2, MICALL1, MIDEAS, MIDN, MIEF1, MIEN1, MIIP, MIPOL1, MIS18BP1, MISP, MLC1, MLH1, MLLT10, MLXIP, MMAB, MMP13, MMP14, MMP28, MMP7, MMS19, MMUT, MNT, MON1B, MOSPD3, MPHOSPH10, MPL, MPPED2, MPZL2, MROH8, MRPL4, MRPL42, MRPL48, MRPL54, MRPS10, MRPS16, MRPS18A, MRPS18B, MRPS28, MRRF, MRTFA, MSANTD3, MT2A, MTCL2, MTFP1, MTHFD1L, MTMR11, MTRF1L, MTURN, MTX2, MUC1, MUC4, MUSK, MUTYH, MXD4, MYADM, MYC, MYEOV, MYH14, MYH9, MYL4, MYMK, MYNN, MYO10, MYO16, MYO18A, MYO1B, MYO1C, MYO1D, MYO1E, MYOF, MYPN, N4BP1, NAA16, NAA20, NAA25, NAA38, NAA40, NACC1, NADSYN1, NAGK, NAMPT, NANOS3, NARF, NAV2, NBEAL1, NBN, NCAPH2, NCDN, NCOA3, NCOA7, NCOR2, NDRG1, NDRG2, NDST1, NDUFA11, NDUFV2, NEBL, NECTIN1, NECTIN2, NECTIN4, NEDD4, NEDD4L, NEDD8-MDP1, NEK8, NEK9, NEMP1, NEMP2, NEU1, NF1, NFAT5, NFATC1, NFATC2, NFE2L2, NFIC, NFKB2, NFKBIZ, NHEJ1, NHSL3, NIBAN2, NID2, NINJ1, NINL, NIPAL2, NIPSNAP3A, NKX1-2, NMT1, NOBOX, NOL3, NOL6, NOTCH3, NOX4, NOXO1, NPAS2, NPBWR1, NPTN, NPTX1, NR1H2, NR2E3, NR2F1, NR4A1, NR6A1, NRARP, NRBP1, NRL, NRP1, NSMAF, NSMCE2, NSUN2, NSUN6, NT5C2, NTM, NTMT1, NTNG2, NTRK2, NUAK1, NUBP1, NUBPL, NUCKS1, NUDT8, NUMB, NUP107, NUTF2P4, NXN, NXPE3, NXT1, NYAP2, NYX, OAF, OCEL1, ODF2, OGA, OGDH, OLFM4, OLFML2A, OR1J2, ORC3, OSBP2, OSBPL3, OSBPL7, OSBPL9, OSTF1, OTOGL, OTOL1, OTUD7B, OVOL2, OXA1L, P2RX4, P2RY6, P3H2, P3H4, PABPC1, PACRG, PACSIN3, PADI1, PADI4, PAFAH1B1, PAICS, PAK2, PAK6, PALM2AKAP2, PALMD, PANK1, PAPOLA, PAPPA, PAQR4, PAQR5, PARD3, PARD6B, PARL, PARP10, PARP11, PARP2, PARP4, PAWR, PAX3, PAX8, PAX9, PBX3, PC, PCBP2, PCDH1, PCDH15, PCED1B, PCK2, PCNX2, PCSK4, PCSK5, PCSK6, PDCD4, PDCL, PDE12, PDE2A, PDE4A, PDHX, PDLIM1, PDP1, PDZD8, PEAK1, PECAM1, PERM1, PEX14, PEX5, PFKFB2, PFKFB3, PFKP, PGAP4, PGD, PGPEP1, PGRMC2, PHACTR2, PHF1, PHF12, PHGDH, PHLDA2, PHLDA3, PHLPP1, PHPT1, PICK1, PIDD1, PIGL, PIM1, PIP5KL1, PISD, PITPNM3, PKIB, PKM, PKN2, PKP1, PKP2, PKP4, PLA2G4E, PLAAT2, PLAAT5, PLAT, PLAU, PLAUR, PLB1, PLCXD3, PLD1, PLEC, PLEK2, PLEKHA2, PLEKHG1, PLEKHG2, PLEKHG3, PLEKHG5, PLEKHG6, PLEKHG7, PLEKHH2, PLEKHH3, PLEKHM2, PLEKHO2, PLG, PLK3, PLK5, PLLP, PLOD3, PLPP7, PLPPR1, PLTP, PLXNA2, PLXNB2, PMEPA1, PMF1, PMS2, PNKD, PNN, PNPLA8, POLA1, POLD4, POLE3, POLR1D, POLR2H, POLR3B, POLR3D, POLR3E, POMGNT2, POMP, POMZP3, POR, POU2F1, POU2F2, PPA1, PPARD, PPARG, PPCDC, PPFIBP1, PPFIBP2, PPIAP59, PPIH, PPIL2, PPL, PPP1CA, PPP1R10, PPP1R12B, PPP1R13L, PPP1R15A, PPP1R15B, PPP1R16A, PPP1R16B, PPP1R1C, PPP1R35, PPP1R3C, PPP1R9B, PPP2R1A, PPP2R2D, PPP2R3C, PPP5C, PRDM1, PRDX1, PRDX5, PRICKLE3, PRIM1, PRIM2, PRKAG1, PRKAG2, PRKCE, PRKCH, PRKCI, PRKCSH, PRKG2, PRKRA, PRMT2IP, PROC, PROCR, PROM2, PROSER1, PRPF38B, PRPS1, PRR14L, PRRC2A, PRRC2B, PRSS16, PRSS22, PRSS38, PRXL2A, PRXL2B, PSAP, PSD3, PSMA5, PSMA6, PSMB9, PSMD7, PSMD9, PSME3IP1, PSPH, PTBP2, PTCH1, PTCHD4, PTDSS2, PTER, PTGER4, PTGES, PTGES2, PTGR2, PTHLH, PTK2, PTK2B, PTK7, PTMA, PTMS, PTP4A1, PTPA, PTPN1, PTPN14, PTPN2, PTPN3, PTPN6, PTPRF, PTPRH, PTPRJ, PTPRK, PTPRU, PTRH1, PTTG1, PUDP, PUM2, PXDC1, PXDN, PXN, PYCR2, PYGB, RAB10, RAB14, RAB18, RAB26, RAB31, RAB34, RAB3IP, RAB40C, RAB4B, RAB5B, RAB5IF, RAB6A, RABEPK, RABGAP1, RABGAP1L, RABGGTA, RAC1, RAD1, RAD23A, RAD50, RAD51B, RAI1, RAI14, RALGDS, RALGPS1, RALY, RAP1B, RAP1GAP2, RAPGEF1, RAPGEF3, RARA, RARB, RARG, RASA3, RASAL2, RASEF, RASGRF1, RASSF6, RB1CC1, RBBP6, RBBP8NL, RBFA, RBKS, RBM14-RBM4, RBM15, RBM23, RBM4B, RBM7, RBMXL1, RBP1, RBPJ, RBPMS, RCBTB2, RCOR1, RD3, RDX, REEP3, REEP5, RELT, RERE, REXO4, RFC4, RFFL, RFK, RFX2, RGS12, RGS6, RHBDF1, RHEB, RHOBTB3, RHOC, RHOD, RHOF, RHOV, RHPN2, RIC8B, RICTOR, RIMOC1, RIN2, RIOK1, RIOK3, RIPOR3, RMC1, RNASEH1, RNASEH2A, RND3, RNF13, RNF14, RNF144B, RNF19A, RNF19B, RNF212, RNF215, RNF217, RNF220, RNF224, RNF31, RNF39, RNH1, RNPEPL1, RNPS1, ROCK1, ROPN1L, RORA, RORB, RP1L1, RPAP2, RPE65, RPEL1, RPL10, RPL12, RPL22L1, RPL26, RPL3, RPL41, RPL5, RPLP1, RPN1, RPS14, RPS17, RPS24, RPS6KA4, RPS6KL1, RPTOR, RRAS, RRBP1, RREB1, RRM2B, RRP12, RTEL1, RTN3, RTN4, RUNX1, RUNX2, RXRA, RYK, S100A10, S100A11, S100A16, S100A2, S100A6, S1PR5, SACK1A, SACK1G, SACK1H, SAE1, SAMD4A, SAMD9, SAP30BP, SARS1, SARS2, SATB2, SBF2, SCAF1, SCAMP2, SCAMP3, SCAND3, SCFD1, SCHIP1, SCMH1, SCN11A, SCNN1A, SCYGR1, SCYL3, SDC1, SDC4, SDHC, SDR39U1, SEC14L1, SEC22C, SECISBP2, SELENOK, SEM1, SEMA3A, SEMA4B, SEPTIN10, SEPTIN2, SEPTIN9, SERP2, SERPINA2, SERPINB1, SERPINB13, SERPINB5, SERPINE1, SERTAD2, SERTAD3, SERTAD4, SET, SETD6, SETX, SF1, SF3B5, SFN, SFSWAP, SGF29, SGMS2, SH2B1, SH2B3, SH2D3A, SH2D3C, SH2D6, SH3BGRL2, SH3BP4, SH3GL3, SH3PXD2A, SH3TC1, SH3TC2, SH3YL1, SHANK2, SHB, SHC1, SHC3, SHISAL2B, SHLD2, SHOC1, SHTN1, SIAH2, SIDT2, SIGIRR, SIM2, SIN3A, SINHCAF, SIPA1L2, SIPA1L3, SIRAL1, SIRT2, SIX1, SKAP2, SKI, SKIDA1, SKIL, SLA, SLC11A2, SLC15A2, SLC16A3, SLC16A5, SLC22A11, SLC22A16, SLC22A2, SLC22A23, SLC22A5, SLC25A13, SLC25A23, SLC25A24, SLC25A25, SLC25A28, SLC25A3, SLC25A35, SLC25A45, SLC25A51, SLC27A3, SLC28A1, SLC29A2, SLC2A1, SLC2A4RG, SLC2A6, SLC30A1, SLC30A10, SLC30A4-AS1, SLC30A7, SLC35A2, SLC35C1, SLC35D4, SLC35E2B, SLC35F2, SLC38A2, SLC39A4, SLC3A2, SLC43A2, SLC44A3, SLC45A4, SLC48A1, SLC61A1, SLC6A2, SLC7A1, SLC7A5, SLC9A3, SLCO1B3-SLCO1B7, SLCO3A1, SLITRK1, SLPI, SLX4IP, SMAD3, SMAD6, SMARCA5, SMC5, SMCP, SMDT1, SMG9, SMIM1, SMIM13, SMIM38, SMNDC1, SMOC1, SMOX, SMPD1, SMURF1, SNAP47, SNCG, SNN, SNRPA, SNRPD1, SNX11, SNX15, SNX19, SNX5, SNX7, SNX9, SOCS4, SOD2, SORCS1, SOS2, SOX13, SOX15, SP1, SP4, SPA17, SPACDR, SPAG4, SPAG7, SPATA2, SPATA2L, SPATS2, SPC24, SPECC1, SPEN, SPINDOC, SPINT1, SPINT2, SPMAP2L, SPO11, SPPL2A, SPRR2F, SPSB1, SPTBN1, SPTLC1, SQSTM1, SRC, SRCAP, SREBF1, SRGAP1, SRI, SRMS, SRSF10, SSC4D, SSH1, SSH3, SSTR5, ST3GAL3, ST6GALNAC2, ST7L, STAM2, STARD10, STARD13, STARD9, STAT2, STK10, STK11IP, STK17B, STK24, STK32C, STK35, STK39, STK40, STON2, STOX1, STPG1, STRA6, STRIT1, STRN, STX10, STX1A, STX3, STX7, STYX, SUCLA2, SUCO, SULF2, SUSD1, SWSAP1, SYNCRIP, SYNE1, SYNJ2, SYPL1, SYS1, SYT12, SYT8, SYTL1, SYTL3, SYVN1, SZRD1, SZT2, TAF10, TAF12, TAF2, TAF4, TAF6, TAF6L, TAF8, TAGLN2, TALDO1, TAPBP, TARBP1, TARS1, TARS3, TAS2R1, TATDN3, TAX1BP3, TBC1D1, TBC1D2, TBC1D22A, TBC1D31, TBC1D8, TBCC, TBCD, TBL1X, TBPL1, TBPL2, TBXAS1, TCEANC, TCERG1L, TCFL5, TCP11L1, TEAD1, TEAD3, TEDC1, TEF, TENM2, TENT5A, TENT5B, TERF2, TES, TESK2, TEX35, TEX44, TEX46, TEX48, TFAP2A, TFAP2C, TFAP4, TFB1M, TFCP2, TFE3, TFEB, TFPI, TG, TGFA, TGFBI, TGFBR3, TGIF1, TGM4, THAP1, THAP11, THBD, THBS1, THBS2, THSD4, THUMPD1, THUMPD3, TIMELESS, TINF2, TIPARP, TIPIN, TJAP1, TJP1, TJP2, TKT, TLCD2, TLCD4, TLE1, TLE3, TLE4, TLL1, TLN1, TLR10, TM2D3, TM9SF4, TMBIM1, TMC1, TMC7, TMC8, TMCC1, TMCC2, TMED1, TMED10, TMED4, TMEM102, TMEM106B, TMEM134, TMEM138, TMEM143, TMEM168, TMEM18, TMEM185B, TMEM204, TMEM219, TMEM230, TMEM242, TMEM250, TMEM258, TMEM275, TMEM276, TMEM40, TMEM44, TMEM45A, TMEM45B, TMEM62, TMEM65, TMEM9, TMEM91, TMOD3, TMPRSS4, TMPRSS5, TMSB4X, TMTC2, TMUB2, TNC, TNFAIP2, TNFAIP8, TNFRSF11B, TNFRSF12A, TNFRSF1A, TNFSF8, TNIP1, TNRC18, TNS3, TNS4, TOB1, TOMM6, TOMM70, TOP1, TOP6BL, TOR1B, TOX2, TP53INP2, TPBG, TPCN1, TPD52L1, TPM1, TPO, TPR, TPRG1, TRA2B, TRAF1, TRAF3IP2, TRAF4, TRAF7, TRERF1, TRHDE, TRIB1, TRIM16, TRIM2, TRIM28, TRIM29, TRIM37, TRIM41, TRIM55, TRIM56, TRIM8, TRIO, TRIOBP, TRIP13, TRIP6, TRMO, TRMT10A, TRNP1, TRPC4, TRUB2, TSACC, TSC22D4, TSEN15, TSEN34, TSG101, TSLIG3B, TSPAN1, TSPAN14, TSPAN15, TSPAN2, TSPAN31, TSSC4, TSSK1B, TSTD2, TTC17, TTC23, TTC31, TTC32, TTC39C, TTC6, TTC7A, TTC7B, TTL, TTLL1, TUBA1C, TUBA4A, TUBGCP4, TUFT1, TVP23B, TXLNG, TXN, TXNL4A, TXNRD1, UACA, UBAC1, UBAP2, UBC, UBE2I, UBE2J2, UBIAD1, UBL3, UBQLN1, UBR4, UFSP1, UGCG, UGDH, UGT1A6, ULBP3, UNC13D, UNC5B, UPF2, UPK2, UPP1, UQCC1, UQCC4, UQCRC1, UQCRH, UQCRHL, USP13, USP16, USP20, USP31, USP38, USP40, USP48, USP8, UST, UTP11, UTRN, UTS2B, VAMP1, VANGL1, VAPA, VASP, VAV1, VAV2, VAV3, VCL, VCX2, VDR, VEGFA, VGLL4, VIPR1, VMP1, VPS13D, VPS18, VPS28, VPS37B, VPS37C, VPS4B, VPS50, VPS72, VSIG10L, VSIR, VWA8, WASHC5, WBP4, WDFY2, WDR13, WDR38, WDR72, WDR73, WEE1, WNK2, WNT10A, WNT5B, WNT7B, XCL1, XDH, XPA, XPO1, XXYLT1, YAP1, YEATS4, YLPM1, YWHAG, YWHAH, YWHAZ, YY1AP1, ZBED4, ZBED8L, ZBTB20, ZBTB26, ZBTB35, ZBTB37, ZBTB43, ZBTB44, ZBTB48, ZBTB7B, ZC3H10, ZC3H12A, ZCCHC14, ZCCHC24, ZDHHC1, ZDHHC11B, ZDHHC7, ZER1, ZFAND6, ZFP36, ZFP36L1, ZFP37, ZFPL1, ZFPM1, ZKSCAN5, ZMIZ1, ZMYM5, ZMYND8, ZNF121, ZNF124, ZNF132, ZNF136, ZNF165, ZNF180, ZNF20, ZNF217, ZNF219, ZNF222, ZNF263, ZNF274, ZNF326, ZNF333, ZNF335, ZNF337, ZNF33A, ZNF341, ZNF362, ZNF367, ZNF397, ZNF41, ZNF426, ZNF438, ZNF439, ZNF45, ZNF469, ZNF487, ZNF488, ZNF518A, ZNF524, ZNF526, ZNF544, ZNF550, ZNF551, ZNF564, ZNF608, ZNF627, ZNF628, ZNF641, ZNF648, ZNF655, ZNF683, ZNF684, ZNF69, ZNF703, ZNF706, ZNF709, ZNF740, ZNF750, ZNF763, ZNF771, ZNF787, ZNF79, ZNF827, ZNF839, ZNF879, ZNF883, ZNF91, ZNRF3, ZPLD1, ZSCAN25, ZSWIM4, ZSWIM6, ZSWIM7
